Paper: PMC12677672
Source: Rummagene, which extracts columns of genes from supplementary tables. Genes are given as human symbols even where the study used another organism, and not in the table's order.

Column: ADVS-12-e01233-s001.docx-0-Unnamed_0
Genes (12): PRDM1, PRDM10, PRDM11, PRDM12, PRDM13, PRDM15, PRDM16, PRDM2, PRDM4, PRDM5, PRDM6, PRDM8
